Paper: PMC9024143
Gene lists read by software from the paper's tables and supplementary files (Rummagene). Names were converted to human gene symbols, whatever the organism studied; row order is not kept.

Column: fgene-13-872636.nxml--Human_Homolog
Caption: helicases are interesting, and obvious, candidates for the regulation of TERRA and telomeric R-loops (**Table 1**)  Highlighted yeast helicases and RBPs identified as telomere interactorsUPF1DDX5, DDX17DDX31DDX54SETXPIF1DDX1, DDX3X, DDX3Y, DDX4, DDX 41DDX56IGHMBP2hnRNPA1, SRSF factorsALY1, POLDIP3
Genes (7): DDX31, DDX54, DDX56, IGHMBP2, PIF1, SETX, UPF1
